Source: Rummagene, which extracts columns of genes from supplementary tables. Genes are given as human symbols even where the study used another organism, and not in the table's order.

Genes (8): CASP8 CPAMD8 EXTL2 GIMAP6 MRGPRE RORA RPS6KA5 ZMIZ1
Column: 41598_2022_Article_11444.nxml--GWAS_catalog_reported_gene
Caption: MS variants-trRNA colocalization hotspots targeted by all four (AID, EBNA2, EBNA3C, VDR, n = 2**4**)  Activity-By-Contact (ABC) functional mapping of MS-trRNA hotspots bound by 4/4 MS-relevant transducers or only 3/4 (AID,EBNA2, VDR)MRGPRESVILP1EXTL2CPAMD8MEF2B, MEF2BNB-MEF2BRORAZMIZ1RPS6KA5GIMAP6CASP8

Genes (376): ABI3BP ACP5 ADCY3 AFF1 AGBL2 AHI1 AKAP13 ALDH1L1 ALPK2 ANKRD55 APOA5 ARHGAP26 ARHGEF10 ARHGEF3 ARL11 ASAP2 ASF1A ATF1 ATP6V1G3 ATXN1 B4GALT5 BACH2 BATF BATF3 BCAS1 BCL10 BCL2 BCL2L11 BCL6 BCL9L BHLHE40 BICD1 BTNL2 C1GALT1 C1orf52 CAMK2G CARD11 CASP8 CBFA2T3 CBLB CBLN2 CCDC12 CCL22 CCR4 CD2 CD200R1 CD226 CD28 CD40 CD48 CD58 CD6 CD69 CD86 CDH3 CDHR3 CENPC CENPO CHD7 CHRND CHST12 CIMAP1B CLDN7 CLEC16A CLEC2D CLSTN2 CNR2 COG6 CPAMD8 CR1L CRTAP CSF2RB CSGALNACT2 CSMD1 CTSH CUEDC1 CXCR4 CXCR5 CYP24A1 DDAH1 DDX6 DIPK1A DIRAS2 DKKL1 DLL4 DNMT3A DOCK10 DPP4 DRAP1 DSC1 EGFL6 ELMO1 EN1 ENTHD1 EOMES EPPK1 EPS15L1 ERG ESPN ETS1 ETV3L ETV7 EVI5 EXOC2 EXTL2 FAM167A FAM167B FAM221B FAM241A FBXO45 FCRL1 FCRL3 FOXG1 FOXO3 FOXP1 FPR2 FRMD6 FUCA2 FUT8 GALC GARIN3 GATA3 GFI1 GIMAP6 GPC5 GPR65 GRB2 HACE1 HBS1L HHEX HLA-B HLA-DRA HLA-DRB1 HORMAD1 HOXA1 HTR3A IFI30 IFITM3 IFNGR2 IGF2R IGSF23 IKZF1 IKZF2 IKZF3 IL10RB IL12A IL12B IL20RA IL22RA2 IL2RA IL6 IL7R ILDR1 INAVA INTS8 IQCB1 IQGAP1 IRF8 ITPR1 JADE2 JAK1 JARID2 JAZF1 KCNIP1 KCP KIF1B KIF27 KLF3 KLF6 L3MBTL3 LBH LCK LCN6 LEF1 LIMK2 LIPG LPCAT1 LPP LRRC34 LTBR LY86 LZTFL1 MAF MALT1 MAMSTR MANBA MAP3K14 MAPK1 MAPK10 MAPK3 MARCHF1 MAZ MCL1 MCTP1 MEF2C MERTK MET MGAT5 MINK1 MLANA MLLT10 MMEL1 MMP10 MPHOSPH9 MPO MPV17L2 MRGPRE MTHFR MXI1 MYB MYBPC3 MYC MYNN MYO5B NAB1 NADK NCF4 NCKAP5 NCOA2 NCOA5 NCOR2 NDFIP1 NFKBIZ NGRN NLRC5 NLRP11 NPEPPS NR1D1 NUBPL NUDT12 OLIG3 OS9 PAPOLG PDE3B PDE4A PDE4B PDZRN4 PHGDH PHKG1 PHLDB1 PITPNM2 PLCL2 PLEK PLEKHG5 PLXNC1 POPDC3 POU2AF1 PRDX5 PREP PRICKLE1 PRM1 PRR5L PRXL2B PTEN PTGER4 PTPN11 PUS10 PVR PXT1 QTMAN RAD51B RASGEF1A RASGRP1 RCL1 RCOR1 RDX RGCC RGS1 RGS14 RGS21 RHOH RMI2 RNASEL RORA RPL5 RPS6KA5 RPS6KB1 RRAS2 RREB1 RUNX3 SAE1 SAMD12 SCAF11 SCAMP2 SETD1A SFMBT1 SGSM2 SH2B3 SH3BP2 SH3GL2 SHMT1 SIDT1 SLAMF1 SLAMF7 SLC25A36 SLC2A4RG SLC30A7 SLC44A2 SLC6A16 SLC7A10 SLC7A6OS SLC9A8 SLC9B1 SMARCA4 SMG6 SOCS1 SOX8 SP140 SPMIP7 SPRED2 STAT3 STAT4 SUMF1 SVIL SYDE2 SYK TAGAP TBX6 TCF7 TEF TERT TET2 TGFBR3 THADA THEMIS TIMMDC1 TLL1 TMEM244 TMEM47 TMEM74B TNFAIP3 TNFAIP8 TNFRSF14 TNFRSF1A TNFSF14 TNIP2 TNIP3 TOX2 TRAF3 TREH TRIM14 TRIM2 TRIM71 TSBP1 TSFM TTC28 TXK TYK2 UBE2E3 UBXN6 UCK2 UNK VANGL2 VAV2 VCAM1 VMP1 VTI1A VWA8 WWOX YWHAG ZBTB38 ZBTB46 ZBTB7B ZC2HC1A ZC3HAV1 ZFHX3 ZFP36L1 ZHX3 ZIC1 ZMIZ1 ZNF217 ZNF365 ZNF433 ZNF438 ZNF652 ZNHIT3
Column: 41598_2022_11444_MOESM2_ESM.xlsx-S1_MS_GWAS_ROI-Unnamed_14
Caption: annotations or were duplicates. The final ROI list is reported in Additional File: Table **S1**  Supplementary Information 2

Genes (193): ADAMTSL1 ADCY3 AFF1 AGBL2 AHI1 ALDH1L1 ALPK2 ANKRD55 ARHGEF3 ASAP1 ATXN1 BACH2 BATF BCL2 BICD1 BRINP1 C1GALT1 CASP8 CBLB CD226 CD40 CD58 CD6 CD69 CD86 CDC37 CDH3 CENPO CHST12 CLEC16A CLSTN2 COG6 CPAMD8 CR1L CRTAP CSF2RB CSGALNACT2 CSMD1 CUEDC1 CXCR5 CYP24A1 DDAH1 DIPK1A DKKL1 DNMT3A DOCK10 EGFL6 ELMO1 EPS15L1 ERG ESPN ETS1 ETV6 ETV7 EVI5 EXOC2 FAM167A FAM241A FCRL1 FCRL3 FOXO3 FPR1 GALC GATA3 GFI1 GNG2 GPC5 GRB2 HACE1 HTR3A IFNGR2 IGF2R IKZF3 IL2RA IL7R INAVA IQCB1 IQGAP1 JADE2 JAK1 JAZF1 KCNIP1 KIF1B L3MBTL3 LBH LEF1 LEKR1 LIMK2 LPP LZTFL1 MANBA MAPK1 MAPK10 MARCHF1 MCTP1 MERTK MET MGAT5 MINK1 MPHOSPH9 MPV17L2 MTHFR MXI1 MYBPC3 MYNN MYO5B NAB1 NCKAP5 NCOA2 NCOA5 NCOR2 NDFIP1 NLRC5 NLRP11 NR1D1 PDE4B PDZRN4 PHACTR2 PHGDH PHKG1 PHLDB1 PITPNM2 PLEKHG5 PLXNC1 POU2AF1 PRR5L PTPN11 PUS10 PXT1 QTMAN RASGEF1A RASGRP1 RGCC RGS14 RMI2 RNASEL RORA RPS6KA5 RREB1 RUNX3 SAE1 SCAMP2 SETD1A SGSM2 SH3BP2 SIDT1 SKAP2 SLAMF7 SLC15A2 SLC2A4RG SLC30A7 SLC44A2 SLC9A8 SLC9B1 SMARCA4 SP140 STAT3 STAT4 SUMF1 SVIL TBX6 TEF TERT TET2 TGFBR3 TIMMDC1 TLL1 TNFAIP8 TNFRSF1A TNFSF14 TNIP3 TOX2 TRAF3 TRIM14 TRIM2 TTC28 TXK TYK2 UCK2 UNK VANGL2 VAV2 VMP1 VTI1A WWOX YWHAG ZBTB38 ZBTB46 ZC3HAV1 ZFP36L1 ZHX3 ZMIZ1 ZNF627
Column: 41598_2022_11444_MOESM2_ESM.xlsx-S1_MS_GWAS_ROI-Unnamed_18
Caption: annotations or were duplicates. The final ROI list is reported in Additional File: Table **S1**  Supplementary Information 2

Genes (51): BATF CD58 CDHR3 CLEC16A CRTAP CUEDC1 CXCR5 DIPK1A EPS15L1 ESPN ETS1 FUT8 HHEX IL12B IL2RA IL7R IQGAP1 ITPR1 LIMK2 LTBR MAP3K14 MLANA MRGPRE MTHFR NAB1 NCF4 NUBPL POU2AF1 PRM1 PTGER4 PXT1 QTMAN RASGEF1A RMI2 RNASEL RPS6KB1 RRAS2 SAE1 SFMBT1 SLC44A2 SMG6 SPMIP7 SVIL TAGAP TNFAIP3 TNFSF14 TYK2 VAV2 ZBTB38 ZC3HAV1 ZNF433
Column: 41598_2022_11444_MOESM2_ESM.xlsx-S8_ABC_on_coloc-Unnamed_3
Caption: annotations or were duplicates. The final ROI list is reported in Additional File: Table **S1**  Supplementary Information 2

Genes (61): ADCY3 AHI1 AKAP13 ALPK2 BACH2 BCL10 CARD11 CASP8 CD2 CD28 CLEC16A CPAMD8 DDAH1 DDX6 EOMES ETS1 EXTL2 FRMD6 GIMAP6 HORMAD1 HOXA1 IFI30 IKZF3 IL2RA KLF6 LPP LRRC34 LTBR LY86 LZTFL1 MRGPRE MYNN NPEPPS OLIG3 PHGDH PLEK POU2AF1 PRDX5 PTPN11 RAD51B RGS1 RHOH RORA RPS6KA5 RREB1 SAE1 SETD1A SLC30A7 SMARCA4 SYDE2 TGFBR3 TIMMDC1 TLL1 TNFRSF1A TRAF3 TRIM2 TRIM71 UBXN6 UCK2 ZFP36L1 ZMIZ1
Column: 41598_2022_11444_MOESM2_ESM.xlsx-S9_ABC_hotspots-Unnamed_3
Caption: annotations or were duplicates. The final ROI list is reported in Additional File: Table **S1**  Supplementary Information 2

Paper: PMC9085834
